Paper: PMC3986688
Gene lists read by software from the paper's tables and supplementary files (Rummagene). Names were converted to human gene symbols, whatever the organism studied; row order is not kept.

Column: 1471-2156-15-41-S1.docx-0-Nearest_gene4
Caption: Single marker GWAS: In total, **1**  Additional file 1: Table S1Description of all identified SNPs showing significant association with hematological traits by single marker GWAS  Click here for file
Genes (57): ABCA7, ADAMTS2, ADGRV1, AP2A1, BSPH1, CACNA1A, CADM4, CANX, CARM1, CCDC61, CLEC17A, CMYA5, CPAMD8, CXCL17, DKK3, ELSPBP1, ERF, FCER2, GALNT18, GNG8, GSK3A, HAUS8, ICAM1, IL4I1, INSR, INTS3, IRAG1, IRAK1BP1, JAK3, JMJD4, KDM3B, LMO4, MAMSTR, MEGF8, NCLN, NFYC, OR2G2, PBX4, PGLYRP4, PLEKHA7, RASIP1, SERINC5, SH3BP5L, SIN3B, SLC1A5, SLC5A5, SMARCA4, TBC1D9B, TENT2, TRIM58, UBE2E1, UHRF1, UNC5A, ZNF114, ZNF541, ZNF653, ZNF791

Column: 1471-2156-15-41-S3.docx-0-Nearest_gene4
Caption: Haplotype analysis: Totally, 498 significant SNPs (including 154 genome-wide and **3**)  Additional file 3: Table S2Description of all identified SNPs showing significant association with hematological traits by haplotype analysis  Click here for file
Genes (101): ALDH18A1, ANAPC15, ARAP1, ARL17A, ART5, ATF7IP, BLNK, BRD4, CACNA1A, CALR3, CASP14, CCDC124, CLPB, CNTN5, COMP, CPAMD8, CRHR1, CRTC1, CYP4F22, CYRIB, DCDC2, DDR1, DNTT, EFCAB3, ENTPD1, EPC2, FARSA, FOLR2, GPX5, GRIN2B, HAUS8, HDGFL1, HOOK2, IL12RB1, IL18BP, INPPL1, ITGB3, JAK3, KANSL1, KIF5C, LCOR, LRTOMT, MAP1S, MAPT, MDC1, METTL2A, MRC2, MYL4, NACC1, NFATC1, NFIX, NIBAN3, NR2F6, NRSN1, NUMA1, NUP98, NXNL1, OPALIN, OR2B2, OR51B2, OR51C1, OR51E1, OR51G2, OR51L1, OR51T1, OR52K1, OR52K2, OR52R1, PDE2A, PGBD1, PGLS, PIK3AP1, PPP1R10, PRL, RHOG, RNF121, SALL3, SIN3B, SLC5A5, SLIT1, SLITRK1, SORBS1, SPPL2C, STIM1, TCTN3, TEKTL1, TLK2, TLL2, TLR4, TM9SF3, TNPO2, TRIM10, TRIM21, TRIM26, TRIM27, VARS2, ZNF165, ZNF518B, ZSCAN12, ZSCAN31, ZSCAN9

Column: 1471-2156-15-41.pdf-6-5_Nearest_gene
Genes (7): CARM1, CPAMD8, ELSPBP1, INTS3, SH3BP5L, TRIM58, UBE2E1
